Source: Rummagene, which extracts columns of genes from supplementary tables. Genes are given as human symbols even where the study used another organism, and not in the table's order.

Genes (18): AXIN1 CASP3 CCNO CEBPB CST2 CXCL5 FGF9 HERC6 HNF1A IER3 IFITM1 IRF7 ITGAV MX1 OASL SPRY4 THBS1 VTCN1
Column: v1.xml-Table_2-Gene_Symbol

Paper: PMC7923250
